Paper: PMC5104965
Source: Rummagene, which extracts columns of genes from supplementary tables. Genes are given as human symbols even where the study used another organism, and not in the table's order.

Column: fimmu-07-00483.nxml--Chemokine
Caption: well as in vivo research, several chemokines have been identified as CD26 substrates (Table **1**)  Overview of the chemokines that have been identified as CD26 substrates(I) CC chemokinesCCL3L1CCL4CCL5CCL11CCL225–69(II) CXC chemokinesCXCL2CXCL6CXCL9CXCL10In vivo in miceCXCL11CXCL12αCXCL12β
Genes (10): CCL11, CCL22, CCL3L1, CCL4, CCL5, CXCL10, CXCL11, CXCL2, CXCL6, CXCL9
